Source: Rummagene, which extracts columns of genes from supplementary tables. Genes are given as human symbols even where the study used another organism, and not in the table's order.

Genes (10): APP, PRNP, LRRK2, PSEN1, NPC2, PSEN2, MAPT, VCP, NPC1, GRN
Column: biomedicines-10-02288.nxml--Neurodegenerative_Disease

Paper: PMC9496333
